Paper: PMC13693563
Gene lists read by software from the paper's tables and supplementary files (Rummagene). Names were converted to human gene symbols, whatever the organism studied; row order is not kept.

Column: eh6c00175_si_001.pdf-10-Unnamed_0
Genes (11): MMP1 IL6 MMP2 SELP IL13 IL4 MMP7 SELE IL2 CXCL8 IL10

Column: eh6c00175_si_001.pdf-11-Unnamed_0; eh6c00175_si_001.pdf-12-Unnamed_0
Genes (12): MMP2 SELE IL13 IL10 MMP1 IL2 CXCL8 IL4 IL6 MMP9 SELP MMP7

Column: eh6c00175_si_001.pdf-14-Gene_ID; eh6c00175_si_001.pdf-14-Full_description_updated
Genes (13): S100A7 KRT6B DCD KRT16 MYH2 JUP KRT32 KRT2 KRT74 ACTA2 KRT1 KRT5 KRT6A

Column: eh6c00175_si_001.pdf-78-ATP6V0C
Genes (35): SERPINB6 SNRPD3 PRSS3 LGALS7B HAL PRCP PRDX2 MYH9 PSMB6 HSD17B4 KRT6C SERPINB4 SERPINB3 TALDO1 KRT2 RPS11 ME1 PSMB5 PSMA6 KRT9 CALML3 LYZ GSS SNRPD1 PSMA5 KLK7 S100A2 SSR4 S100A7 CASP14 VDAC2 EIF4A1 SSR1 CAPZB S100A11
